Paper: PMC8451618
Gene lists read by software from the paper's tables and supplementary files (Rummagene). Names were converted to human gene symbols, whatever the organism studied; row order is not kept.

Column: TAJU_19_1954415.nxml--Familial
Caption: of which mutations of 18 result in decreased sperm count (i.e. azoospermia or oligozoospermia; **Table 2**)  Genes defects identified in men with NOA using NGS technologies [23]DNAH6MAGEB4MEIOBNPAS2SPINK2SYCE1TAF4BTDRD9TEX14TEX15ZMYND15
Genes (11): TDRD9, MEIOB, NPAS2, ZMYND15, SYCE1, TEX14, MAGEB4, SPINK2, TEX15, DNAH6, TAF4B
